Paper: PMC5881538
Gene lists read by software from the paper's tables and supplementary files (Rummagene). Names were converted to human gene symbols, whatever the organism studied; row order is not kept.

Column: FEB4-8-544-s008.xls-Sheet1-GeneName
Caption: were identified from our RNA‐seq data. The identified novel circRNAs are provided in Appendix **S1**  Appendix S1. Sequences of detected novel circRNA candidates  Click here for additional data file
Genes (2206): A2M, AAK1, AAMDC, AASS, ABAT, ABCA13, ABCA4, ABCA6, ABCC1, ABCC3, ABCC4, ABCD3, ABHD3, ABI2, ABI3BP, ABL2, ABLIM3, ABR, ACACB, ACAD10, ACAD9, ACADL, ACADM, ACAT1, ACBD3, ACE, ACLY, ACO1, ACOT13, ACOXL, ACSF3, ACSL5, ACSM3, ACSS3, ACTN1, ACTR10, ACVRL1, ADAM9, ADAMTS16, ADAMTS17, ADAMTSL1, ADAMTSL2, ADAMTSL3, ADAR, ADAT1, ADCY3, ADD1, ADD3, ADGB, ADGRA2, ADGRB3, ADGRE3, ADGRF5, ADGRG2, ADGRL2, ADGRL3, ADGRV1, ADHFE1, ADIPOR1, ADIPOR2, ADK, ADPRS, ADRA1B, AFDN, AFF2, AFF3, AFF4, AFG1L, AFG2A, AFMID, AFTPH, AGAP1, AGBL3, AGGF1, AGL, AGO1, AGO4, AGPAT3, AGPAT5, AGTPBP1, AHNAK, AHR, AIFM1, AIFM2, AK2, AKAP12, AKAP13, AKAP6, AKAP9, AKR1C8, AKR1E2, AKT3, ALDH2, ALDH3A2, ALPK3, ALPL, AMBRA1, AMOTL1, ANGEL2, ANGPT1, ANKAR, ANKDD1A, ANKFN1, ANKHD1-EIF4EBP3, ANKIB1, ANKRD12, ANKRD13A, ANKRD13B, ANKRD6, ANKS1A, ANKS1B, ANO10, ANO2, ANO5, ANO6, ANOS1, ANTXR1, ANXA3, AOAH, AP1B1, AP2A2, APBA1, APBB1, APBB1IP, APBB2, APOE, APOL1, APPL1, AQR, ARAP1, ARAP2, ARAP3, ARFGEF1, ARFGEF2, ARFGEF3, ARHGAP10, ARHGAP12, ARHGAP15, ARHGAP18, ARHGAP25, ARHGAP26, ARHGAP27, ARHGAP31, ARHGAP44, ARHGAP6, ARHGAP8, ARHGEF10, ARHGEF12, ARHGEF26, ARHGEF38, ARHGEF6, ARHGEF7, ARHGEF9, ARID1B, ARID4A, ARID5B, ARIH1, ARL6IP6, ARL8B, ARMC2, ARMC9, ARPC2, ARRB2, ARSG, AS3MT, ASAP1, ASAP2, ASB1, ASCC3, ASXL1, ASXL2, ATAD2, ATAD2B, ATF1, ATF3, ATF6, ATF7IP2, ATG16L1, ATG4C, ATG7, ATM, ATOSA, ATP10B, ATP10D, ATP11A, ATP13A3, ATP2A2, ATP2A3, ATP2B4, ATP5F1D, ATP6V0A2, ATP6V1C1, ATP8B1, ATP9B, ATR, ATXN1, ATXN10, ATXN2, ATXN3, AXDND1, AXIN1, AXL, B3GALNT2, BABAM2, BACE2, BACH1, BAIAP2, BANK1, BAZ1A, BAZ2B, BBOF1, BBS4, BBS9, BCAS3, BCL11B, BCL2L1, BCL9, BCR, BDP1, BEND7, BIRC2, BLTP1, BMAL1, BMAL2, BMP1, BMP3, BMPER, BMPR1B, BMPR2, BNC2, BPI, BPTF, BRD10, BRD3, BRD8, BRI3BP, BRMS1L, BRPF3, BST1, BTAF1, BUD13, C1QTNF3, C1RL, C1orf50, C21orf91, C3orf18, C4BPA, C6orf163, C7, C8orf44-SGK3, CA5B, CAAP1, CABIN1, CABYR, CACNA1C, CADM4, CADPS2, CALCOCO2, CALD1, CAMK1D, CAMK2G, CAMSAP1, CAMTA1, CANX, CAPN7, CAPRIN1, CARD8, CARF, CARMIL1, CASC3, CASP6, CASP9, CAST, CASZ1, CATSPERG, CBFA2T2, CBL, CCDC18, CCDC180, CCDC191, CCDC25, CCDC39, CCDC40, CCDC50, CCDC66, CCDC69, CCDC7, CCDC77, CCDC88C, CCDC91, CCDC93, CCNC, CCNDBP1, CCNT2, CCNY, CCSER1, CD151, CD200, CD244, CD2AP, CD300A, CD74, CD96, CDADC1, CDC14A, CDC37, CDC42SE2, CDC5L, CDH1, CDH13, CDH15, CDH23, CDH5, CDK10, CDK11B, CDK13, CDK14, CDK19, CDK5RAP2, CDK8, CDKAL1, CDKL5, CDS2, CELF2, CENPS-CORT, CENPU, CEP112, CEP128, CEP164, CEP192, CEP350, CEP43, CEP57, CEP70, CEP83, CEPT1, CERS6, CERT1, CFAP221, CFAP299, CFAP43, CFAP44, CFDP1, CFLAR, CFTR, CGN, CHADL, CHAF1B, CHD1L, CHD2, CHD6, CHD7, CHD9, CHL1, CHN1, CHN2, CHPF, CHPT1, CHRM3, CHST10, CIITA, CKAP5, CKMT2, CLASP1, CLCN6, CLEC10A, CLEC16A, CLIP1, CLIP4, CLMN, CLOCK, CLTC, CLTCL1, CLU, CLYBL, CMKLR1, CMPK1, CMTM7, CNKSR2, CNN1, CNOT10, CNOT11, CNST, CNTLN, CNTN4, CNTRL, COG2, COG3, COL14A1, COL24A1, COL3A1, COL4A4, COL4A5, COL6A6, COMT, COPB1, COPG1, COPS5, COPZ1, COQ6, COX15, CPAMD8, CPLANE1, CPNE8, CPQ, CPSF2, CPSF6, CPT1A, CPVL, CRABP2, CRACR2A, CRB1, CREBBP, CREBRF, CRISPLD2, CRK, CRLF3, CSDE1, CSE1L, CSGALNACT1, CSNK1G3, CSNK2A2, CSPP1, CTNNA1, CTNND1, CTSB, CTTN, CUBN, CUL3, CUL4B, CUX1, CWC15, CWF19L2, CYBB, CYFIP1, CYP2C18, CYP2C19, CYP39A1, CYSTM1, CYTH4, DAAM2, DACH1, DAPK1, DBNDD2, DCAF1, DCAF10, DCAF11, DCAF15, DCAF17, DCAF6, DCAF7, DCBLD1, DCLK1, DCN, DCPS, DCTN4, DCUN1D4, DDIT4, DDX1, DDX19B, DDX23, DDX27, DDX46, DDX6, DDX60, DECR1, DEF6, DEF8, DENND3, DENND4C, DENND5A, DEPDC5, DEPTOR, DERA, DESI1, DGKD, DGKE, DGLUCY, DHDDS, DIDO1, DIP2A, DIP2B, DIS3L2, DISC1, DLAT, DLEC1, DLEU7, DLG2, DLG4, DMBT1, DMD, DMTF1, DMTN, DNAAF1, DNAAF11, DNAH1, DNAH10, DNAH14, DNAH7, DNAH9, DNAJC13, DNAJC18, DNAJC3, DNHD1, DNM2, DNM3, DNMT1, DOCK1, DOCK10, DOCK2, DOCK4, DOCK5, DOCK6, DOCK7, DOCK8, DOCK9, DOK5, DOP1A, DOP1B, DOT1L, DPP4, DPYD, DPYSL2, DPYSL3, DRAM1, DRC1, DRC11, DST, DTHD1, DTNA, DTX4, DUOXA1, DUS2, DUSP16, DUSP22, DVL3, DYNC1H1, DYNC1I1, DYNC2I1, DYNC2LI1, DYRK1A, DYRK4, DYSF, DZIP1, ECPAS, EDA, EDEM1, EDIL3, EDNRA, EDNRB, EEF2, EEF2K, EFCAB10, EFCAB11, EFCAB13, EFHC1, EFR3B, EGFR, EGLN3, EHBP1, EHMT1, EIF2AK1, EIF2AK4, EIF3D, EIF4G2, EIF4G3, EIF5B, ELAPOR1, ELF1, ELF2, ELL, ELMO1, ELMOD2, ELMOD3, ELOA, ELOVL5, ELP3, EMCN, EML1, EML3, EML4, EML5, EMSY, ENAH, ENOX1, ENPP2, ENPP3, ENTPD6, EP300, EP400, EPB41, EPB41L1, EPB41L5, EPC2, EPDR1, EPHA4, EPN2, EPSTI1, ERBIN, ERC1, ERC2, ERCC6, ERCC6L2, ERGIC1, ERGIC3, ERICH1, ESRP1, ESYT2, ETFDH, ETNK1, ETS1, ETV6, EVI5, EXD2, EXOC3, EXOC4, EXOC6, EXOC6B, EXT2, EXTL3, EZH2, FAF1, FAF2, FAM114A1, FAM114A2, FAM117B, FAM120A, FAM135A, FAM13A, FAM13B, FAM13C, FAM149A, FAM162B, FAM171B, FAM193A, FAM216A, FAM76A, FANCD2, FAR2, FARP2, FARS2, FAT4, FBLN1, FBLN2, FBRS, FBXO17, FBXO34, FBXO42, FBXO9, FBXW11, FCHO2, FCSK, FDFT1, FER, FERRY3, FES, FGD5, FGD6, FGFR2, FGGY, FHIP1A, FIG4, FIP1L1, FKBP5, FLI1, FLII, FLNA, FLNB, FLT3LG, FMC1-LUC7L2, FMN1, FMNL1, FMNL2, FMO2, FMR1, FN1, FN3K, FN3KRP, FNBP1, FNDC3A, FNDC3B, FNIP1, FOCAD, FOXJ3, FOXK1, FOXN3, FOXO1, FPGT-TNNI3K, FREM2, FRMD4A, FRY, FRYL, FSHR, FSIP2, FSTL1, FTO, FUT8, FXN, FYB1, GABPB2, GALK2, GALNT17, GALNT2, GAN, GANC, GARNL3, GARRE1, GATAD1, GATAD2A, GATAD2B, GBF1, GCC2, GFM1, GFRA2, GGA1, GGNBP2, GHR, GIGYF2, GINS4, GK, GLB1L2, GLE1, GLIPR2, GLIS2, GLMP, GMEB1, GMPPB, GMPS, GNA11, GNL2, GNPAT, GNS, GOLGA1, GOLGA2, GOLGA4, GOLGA5, GOLIM4, GOLPH3, GOLPH3L, GON4L, GPATCH1, GPBP1, GPCPD1, GPD2, GPHN, GPI, GPNMB, GPR107, GPR155, GPR63, GPR75-ASB3, GPRC5C, GRAMD1B, GRAP2, GRB10, GRHL2, GRHPR, GRIK4, GRK3, GRK4, GSK3B, GSN, GSR, GSTCD, GTF2B, GTF2E1, GTF2F2, GTF2I, GUCY1A1, GUCY1A2, GXYLT1, H4C11, HABP4, HACL1, HAUS7, HAVCR2, HCK, HDAC10, HDAC6, HDAC9, HDLBP, HEATR1, HECTD1, HECTD4, HECW1, HELQ, HELZ, HERC1, HERC2, HERC4, HGSNAT, HHAT, HIBCH, HIF3A, HINFP, HIPK1, HIVEP3, HLA-DPA1, HLA-DPB1, HLA-DQB1, HLA-DRB5, HLTF, HMBOX1, HMCN1, HMG20A, HMGCL, HMGCLL1, HMGXB3, HNRNPAB, HNRNPU, HOMER2, HOOK3, HOXB2, HRH1, HRH2, HSF5, HSP90AA1, HSPA4, HSPG2, HTR1F, HTR4, HTT, HUNK, HUWE1, HYCC2, HYDIN, IAH1, IARS1, ICAM4, IFT172, IFT38, IFT74, IFT81, IFT88, IGFBP2, IKBKB, IKZF1, IKZF3, IKZF4, IL10RA, IL13RA1, IL15RA, IL17RA, IL18R1, IL1R1, IL1RAP, IL33, IL4I1, IL4R, IL6R, IL6ST, IMMT, IMPG2, ING5, INPP4A, INPP4B, INPP5D, INPP5F, INPP5K, INSC, INSR, INTS10, INTS14, INTS8, INVS, IPO8, IPO9, IQCH, IQCK, IQGAP1, IRAG2, IREB2, IRF1, ISM1, ISOC1, ITCH, ITFG2, ITGA1, ITGA3, ITGA8, ITGA9, ITGAL, ITGAM, ITGAV, ITGAX, ITGBL1, ITIH5, ITK, ITPKC, ITPR1, ITPR3, ITSN1, ITSN2, IVD, JADE2, JAM2, JMY, KANK1, KANK3, KANSL1L, KAT2B, KAT6B, KAZN, KCMF1, KCNK6, KCNMB4, KCNQ1, KCNS3, KCTD10, KCTD3, KDM1A, KDM1B, KDM2A, KDM3A, KDM3B, KDM4A, KDM4C, KDM6A, KDM7A, KDM8, KHDC1, KHDRBS1, KHDRBS2, KIAA0319, KIAA0319L, KIAA0586, KIAA1191, KIAA1217, KIF13B, KIF15, KIF1B, KIF21A, KIF2A, KIFAP3, KIZ, KL, KLC1, KLC4, KLF12, KLHDC1, KLHL24, KLHL7, KLHL8, KMO, KMT2B, KMT2C, KMT2E, KNL1, KNTC1, KPNA5, KRABD5, KREMEN1, KRIT1, KTN1, LAMA2, LAMA4, LAMB1, LAMC1, LARP1B, LARP4, LARS1, LAX1, LCA5, LCMT1, LCOR, LDAF1, LDB2, LDLRAD4, LETM2, LGALS4, LHPP, LIMCH1, LIMK2, LIN54, LIN9, LIPH, LIX1, LMBR1, LMNB1, LMO7, LNX1, LONP2, LPAR1, LPP, LRBA, LRCH1, LRCH2, LRIG1, LRMDA, LRP4, LRP5, LRPAP1, LRR1, LRRC14, LRRC59, LRRC69, LRRCC1, LRRFIP2, LRRK2, LRSAM1, LSM11, LSM14A, LTAP1, LTBP1, LTBP4, LUC7L3, LURAP1L, LYN, LYPD6B, LYPLAL1, LYRM7, LYST, MACF1, MACO1, MACROH2A1, MACROH2A2, MAD1L1, MAGED1, MAGI2, MAGI3, MAMDC2, MAN1A2, MAN2A1, MANBA, MAP2K3, MAP2K5, MAP3K1, MAP3K13, MAP3K3, MAP3K8, MAP4K1, MAPK1, MAPKAPK2, MAPKAPK5, MAPRE1, MAPT, MARCHF6, MARCHF7, MARF1, MARK3, MARK4, MAST3, MAST4, MATN2, MAU2, MAVS, MBD5, MBNL1, MBOAT2, MBTPS1, MCC, MCCC2, MCF2L, MCM8, MCOLN2, MCTP2, MCU, MCUB, MDN1, ME2, MECOM, MED13, MED13L, MED14, MED4, MEF2C, MEFV, MEIS1, MERTK, METAP1, METTL15, METTL25, MFAP3, MFN1, MFSD11, MGA, MGAT5, MGME1, MGMT, MIA2, MIA3, MICAL2, MICAL3, MICOS10-NBL1, MICU2, MICU3, MIEN1, MIER1, MIGA1, MINDY3, MIPOL1, MITF, MKLN1, MKNK1, MLLT1, MLLT10, MMADHC, MNAT1, MOCOS, MON2, MPDZ, MPP7, MRNIP, MROH1, MROH7, MROH8, MRPL1, MRPL14, MRPL35, MRPL44, MSH3, MSL1, MTA3, MTAP, MTG1, MTHFD1L, MTIF2, MTM1, MTMR3, MTMR9, MTPAP, MTR, MTUS1, MUC20, MVB12B, MVP, MYH10, MYH11, MYH14, MYO10, MYO15B, MYO1B, MYO1F, MYO1G, MYO6, MYO9B, MYOM1, N4BP2, N4BP2L2, NAALADL2, NAPG, NAT10, NAV2, NAV3, NBAS, NBEAL2, NCALD, NCAM1, NCBP3, NCKAP5, NCOA1, NCOA2, NCOA3, NCOA6, NCOR1, NCOR2, NDE1, NDRG4, NDST1, NDUFA10, NDUFAF6, NDUFV1, NEBL, NECAP1, NECAP2, NEDD4L, NEK1, NEK11, NEK4, NEK6, NEK9, NELL1, NELL2, NEMF, NEMP2, NEO1, NF2, NFAT5, NFATC1, NFATC2, NFE2L3, NFIX, NFKB1, NFKBIZ, NFU1, NFX1, NHERF2, NHLRC2, NID2, NIN, NINJ2, NIPBL, NIPSNAP2, NKD1, NLK, NLRC5, NLRP12, NME7, NMNAT3, NNT, NOL10, NOL12, NOLC1, NOM1, NOP14, NOP58, NOSTRIN, NPAS3, NPC1, NPEPPS, NPHP1, NPHP4, NPNT, NR1D2, NR2C1, NR5A2, NRDC, NRDE2, NRG1, NRG2, NRIP1, NRXN1, NRXN3, NSD2, NSUN2, NT5C2, NUBP1, NUBPL, NUCB1, NUDT9, NUFIP2, NUMB, NUP153, NUP210, NUP85, NUP98, NVL, NXF1, NXN, NXPE3, OAZ2, ODF2, ODR4, OGDH, OGFRL1, OGG1, OLFML2B, OR1L8, ORC1, ORC3, ORC5, ORMDL3, OSBPL1A, OSBPL9, OSMR, OTULIN, OXR1, P2RX1, P3H1, P4HB, PACS1, PADI4, PAF1, PAK3, PALLD, PALM, PALM2AKAP2, PALS1, PAM, PAN3, PANK2, PAPOLA, PAPOLG, PAPSS2, PARD3, PARD3B, PARM1, PARP14, PARP2, PARP8, PARVA, PATJ, PAWR, PBRM1, PBX4, PCCA, PCDH15, PCDH17, PCDH7, PCDHA1, PCED1B, PCGF3, PCMT1, PCNT, PCNX1, PCNX2, PCSK5, PDCD11, PDCD1LG2, PDE1B, PDE3B, PDE5A, PDE7B, PDE8A, PDE9A, PDGFRA, PDHX, PDLIM1, PDLIM5, PDS5A, PDS5B, PDXK, PDZD2, PEAK1, PEAK3, PEAR1, PECR, PELI2, PELI3, PER1, PER3, PEX3, PFKM, PGPEP1, PGR, PHACTR1, PHACTR2, PHACTR3, PHACTR4, PHC3, PHF14, PHF20, PHF21A, PHKB, PHLDB1, PHLDB2, PHRF1, PHYKPL, PI4K2A, PI4KA, PI4KB, PIAS2, PIBF1, PICALM, PICK1, PIEZO1, PIEZO2, PIGB, PIK3C2B, PIK3C3, PIK3CB, PIK3R3, PIKFYVE, PIP4K2A, PISD, PITPNA, PITPNB, PKD1L1, PKD2, PKN1, PKN2, PKNOX1, PKNOX2, PKP4, PLA2G15, PLA2G4A, PLA2G4C, PLA2R1, PLCB1, PLCB4, PLCE1, PLCG2, PLD5, PLEK2, PLEKHA2, PLEKHA5, PLEKHB2, PLEKHH1, PLEKHH2, PLEKHM2, PLOD1, PLPBP, PLS3, PLXDC2, PLXNA1, PLXNB2, PLXNC1, PMM2, PMPCB, PNN, POFUT3, POGZ, POLA1, POLB, POLI, POLR3C, POLR3E, POMT1, POT1, POU2F1, POU2F3, PPA2, PPARA, PPFIA1, PPFIBP1, PPFIBP2, PPIG, PPIH, PPIL2, PPIL4, PPM1D, PPME1, PPP1CB, PPP1R13B, PPP1R21, PPP2R2D, PPP2R3A, PPP2R3C, PPP2R5A, PPP2R5C, PPP3CC, PPP4R1, PPP5C, PPP6R3, PPRC1, PPT2, PPTC7, PRDM11, PRDM2, PRDM5, PRDM6, PREX2, PRKAA1, PRKACB, PRKAR2A, PRKCA, PRKCE, PRKCH, PRKCSH, PRKCZ, PRKD1, PRKG1, PRMT7, PRPSAP2, PRR11, PRR5L, PRRC1, PRRC2C, PSD3, PSD4, PSEN1, PSMA3, PSME1, PSME3, PSME4, PTCH1, PTDSS1, PTK2, PTK2B, PTK7, PTPDC1, PTPN12, PTPN13, PTPN23, PTPRA, PTPRC, PTPRG, PTPRJ, PTPRM, PTPRN2, PTPRS, PTPRT, PTPRU, PWWP2A, PXDN, PXYLP1, QRICH1, QRICH2, R3HCC1L, R3HDM1, RAB10, RAB11FIP2, RAB11FIP3, RAB14, RAB18, RAB21, RAB27B, RAB28, RAB2A, RAB2B, RAB31, RAB3D, RAB3GAP1, RAB4B, RAB6A, RABEP1, RABGAP1, RABGAP1L, RABGEF1, RAD50, RAD51B, RAD54B, RAI14, RALGAPA2, RALGAPB, RALY, RANBP9, RANGAP1, RAP1A, RAPGEF4, RAPGEF5, RAPGEF6, RARS1, RASA1, RASA3, RASAL2, RASGEF1B, RASGRF2, RASGRP3, RB1, RBBP8, RBL2, RBM19, RBM23, RBM27, RBM28, RBM33, RBM5, RBM6, RBMS1, RBMS3, RBPMS, RBSN, RCAN3, RCCD1, RCL1, RCOR1, RCSD1, RDH12, REEP5, RELT, REPS2, RER1, RERE, REV1, RFFL, RFTN1, RGP1, RGS22, RGS5, RGS9, RHBDD1, RHBDL2, RHOBTB1, RHOBTB3, RHOT1, RIC1, RIF1, RIMS1, RIN3, RIPOR2, RLF, RMC1, RMDN2, RNASEH2B, RNF10, RNF11, RNF111, RNF115, RNF123, RNF14, RNF168, RNF169, RNF19A, RNF2, RNF213, RNF216, ROBO1, ROBO2, ROCK1, ROS1, RPA1, RPAP3, RPRD1B, RPRD2, RPS6KA2, RPS6KA3, RPS6KB2, RPS6KC1, RPSA2, RPTOR, RPUSD4, RRP1B, RSBN1, RSF1, RSPH4A, RSPRY1, RSRC1, RTEL1, RTF1, RTTN, RUFY1, RUNX1T1, RUVBL2, RXFP1, RXRA, RYK, RYR1, RYR2, SACM1L, SAFB, SAMD12, SAMD3, SAMD4B, SAMHD1, SANBR, SAR1A, SARM1, SASH1, SAT1, SBF2, SBNO1, SCAF8, SCAPER, SCARF2, SCCPDH, SCFD1, SCIMP, SCMH1, SCN7A, SCRN1, SCRN3, SDCCAG8, SDHAF2, SEC23A, SEC23IP, SEC24B, SEC24C, SEC31A, SELENOI, SEMA3C, SEMA4D, SEMA5A, SENP2, SEPTIN12, SERGEF, SERINC5, SERPINB1, SETBP1, SETD3, SETDB1, SETDB2, SF3B2, SFMBT1, SFMBT2, SFSWAP, SFTPA1, SFTPA2, SFTPB, SGCG, SGK3, SGPL1, SGPP2, SH2B2, SH3BP5, SH3KBP1, SH3PXD2B, SHANK2, SHANK3, SHC3, SHROOM4, SIN3A, SIPA1L2, SIPA1L3, SIRAL2, SKAP1, SKIC3, SKIL, SKOR1, SLAMF1, SLC10A7, SLC11A1, SLC11A2, SLC14A1, SLC20A1, SLC20A2, SLC22A24, SLC22A3, SLC24A3, SLC25A13, SLC25A26, SLC25A30, SLC25A43, SLC26A11, SLC26A5, SLC2A5, SLC2A9, SLC30A6, SLC34A2, SLC35E1, SLC37A1, SLC38A7, SLC39A6, SLC39A8, SLC41A2, SLC49A4, SLC4A7, SLC5A4, SLC6A6, SLC71A1, SLC71A2, SLC8A1, SLC9A9, SLCO2B1, SLCO3A1, SLF2, SLIT1, SLIT3, SLMAP, SLTM, SLX4IP, SMAD4, SMAD5, SMAP2, SMARCA1, SMARCA2, SMARCA4, SMARCA5, SMARCC1, SMCHD1, SMCO4, SMOC2, SMTN, SMYD2, SMYD3, SMYD4, SNAP47, SNED1, SNRK, SNRNP200, SNTB2, SNUPN, SNX1, SNX13, SNX14, SNX19, SNX4, SOAT1, SOBP, SOCS7, SORBS2, SORL1, SORT1, SOX13, SOX5, SOX6, SP1, SP140, SP140L, SPAG16, SPAST, SPATA18, SPATA6L, SPATS2, SPATS2L, SPECC1, SPECC1L, SPG11, SPIDR, SPOPL, SPTAN1, SPTBN1, SRBD1, SRCAP, SRD5A3, SRFBP1, SRGAP1, SRL, SRP54, SRPK2, SRR, SRRT, SRSF11, SRSF4, SS18, SS18L1, SSBP2, SSC5D, SSH2, SSU72, ST6GAL1, ST6GALNAC5, STAB2, STAM2, STARD7, STAT3, STEAP4, STIM1, STK24, STK3, STK32A, STK36, STK38, STON1-GTF2A1L, STOX2, STRBP, STT3B, STX12, STX16, STX17, STXBP1, STXBP5, STXBP6, SUCLG2, SUCO, SUPT6H, SUPV3L1, SUSD1, SUSD3, SUSD6, SUZ12, SV2B, SVEP1, SVIL, SWT1, SYCP2L, SYK, SYNE1, SYNE2, SYNE3, SYNGAP1, SYNM, SYPL1, SYT17, SYTL3, TAB2, TACC2, TAF15, TAF1B, TAF2, TAF6L, TAF7, TAGLN2, TANC1, TANGO6, TAOK1, TAOK3, TARBP1, TARBP2, TARS2, TARS3, TAS1R1, TASOR, TASOR2, TAX1BP1, TBC1D1, TBC1D12, TBC1D14, TBC1D19, TBC1D22A, TBC1D23, TBC1D24, TBC1D30, TBC1D31, TBC1D4, TBC1D5, TBCD, TBCE, TBPL1, TBX19, TBX21, TCAIM, TCEA3, TCF25, TCF4, TCFL5, TCHP, TCN2, TCP11L1, TCTN3, TDRD3, TEAD1, TEAD3, TEAD4, TEK, TENM1, TENM4, TENT2, TENT4A, TEP1, TESK2, TESPA1, TET1, TET2, TET3, TEX9, TFDP2, TFPI, TFRC, TGFBR1, TGFBR3, TGIF2-RAB5IF, THEMIS, THNSL1, THOC1, THOC2, THOP1, THUMPD1, TIMM44, TIMMDC1, TIMP2, TIPARP, TJP1, TLCD4-RWDD3, TLDC2, TLL1, TLN1, TLN2, TM6SF1, TM9SF2, TM9SF3, TMC5, TMCC1, TMCC3, TMCO4, TMEM116, TMEM120B, TMEM131L, TMEM132D, TMEM135, TMEM164, TMEM165, TMEM181, TMEM255B, TMEM268, TMEM50A, TMEM59, TMEM87B, TMTC1, TNC, TNFAIP8L2-SCNM1, TNFRSF10A, TNFRSF10B, TNFRSF11A, TNFRSF1B, TNFSF10, TNIK, TNIP1, TNKS2, TNNI3K, TNPO3, TNRC6C, TNS1, TNS2, TOGARAM1, TOP1, TOP1MT, TOP2A, TP53BP1, TPCN1, TPK1, TPM1, TPST1, TRA2A, TRA2B, TRAF3, TRAK1, TRANK1, TRAPPC10, TRAPPC9, TRERF1, TRIB1, TRIM22, TRIM24, TRIM33, TRIOBP, TRIP12, TRMT1, TRMT2B, TRMT9B, TRNT1, TRPA1, TRPC1, TRPC4AP, TRPC6, TRPM6, TRPV1, TRUB1, TSG101, TSGA10, TSHR, TSHZ2, TSNARE1, TSPAN12, TSPAN14, TSPAN18, TSPAN7, TTBK2, TTC28, TTC29, TTC39C, TTC7A, TTLL1, TTLL5, TTN, TUBGCP5, TULP4, TUT7, TVP23A, TXLNA, TXNIP, TXNRD1, U2SURP, UBA52, UBAP2, UBASH3A, UBASH3B, UBE2D2, UBE2E2, UBE2I, UBE2K, UBE3B, UBE3C, UBE4A, UBE4B, UBN2, UBQLN1, UBR2, UBR3, UBR5, UBR7, UBXN4, UCHL3, UEVLD, UFC1, UGGT1, UGGT2, UGP2, UHMK1, UHRF2, ULK4, UNC13B, UNC13C, UNK, UNKL, UPF1, UPF2, UQCR11, UQCRC2, URI1, USHBP1, USP1, USP15, USP20, USP22, USP3, USP34, USP37, USP39, USP4, USP53, USP54, USP7, USP9X, UTP18, UTP20, UTP4, UTRN, VAMP3, VAPB, VCL, VEGFC, VIPR1, VKORC1, VMP1, VPS13A, VPS13B, VPS13C, VPS13D, VPS25, VPS33A, VPS35L, VPS39, VPS45, VPS53, VPS8, VRK2, VRK3, VSTM2L, VWA8, VWF, WAPL, WASHC3, WDFY3, WDFY4, WDR1, WDR11, WDR41, WDR44, WDR47, WDR62, WDR64, WDR7, WDR74, WHAMM, WIPF2, WIZ, WRN, WRNIP1, WSB1, WWC3, WWP2, WWTR1, XKR6, XPNPEP1, XPNPEP3, XPO1, XPO5, XRCC3, XRCC5, XRRA1, XYLT1, YEATS2, YIPF1, ZBTB25, ZBTB35, ZBTB46, ZBTB49, ZBTB7C, ZC2HC1A, ZC3H13, ZC3H14, ZC3H18, ZC3H6, ZC3H7B, ZC3HAV1, ZCCHC14, ZCCHC2, ZCCHC24, ZCCHC7, ZCWPW1, ZCWPW2, ZDHHC13, ZDHHC17, ZDHHC24, ZDHHC4, ZER1, ZFAND2B, ZFC3H1, ZFP1, ZFP69B, ZFPM2, ZFX, ZKSCAN1, ZKSCAN3, ZMYM1, ZMYM5, ZMYND11, ZMYND8, ZNF14, ZNF143, ZNF185, ZNF202, ZNF215, ZNF273, ZNF274, ZNF333, ZNF346, ZNF354B, ZNF362, ZNF366, ZNF385B, ZNF410, ZNF418, ZNF423, ZNF441, ZNF491, ZNF493, ZNF506, ZNF528, ZNF532, ZNF541, ZNF549, ZNF556, ZNF562, ZNF564, ZNF572, ZNF583, ZNF608, ZNF609, ZNF618, ZNF638, ZNF662, ZNF681, ZNF684, ZNF727, ZNF75A, ZNF780B, ZNF823, ZNF839, ZRANB1, ZRANB3, ZSCAN25, ZSCAN26, ZYG11A, ZZEF1

Column: FEB4-8-544-s007.xlsx-工作表1-Unnamed_10
Caption: (b) false discovery rate (FDR) < 0.05, 56 differentially expressed circRNA were filtered (Table **S4**)  Table S4. Differentially expressed circRNAs in LUAD  Click here for additional data file
Genes (49): ACBD6, ARF3, ARHGAP12, ARHGEF12, CAMSAP1, CARF, CREBBP, DDX21, DDX6, DHTKD1, DMBT1, EFR3A, GOLGA1, GRB10, GTF2F2, HCLS1, IARS1, IGF1R, KAT6B, KDM5A, MAN1A2, MANBA, MCU, MFN2, NNT, PACSIN2, PCNT, PDCD11, PDXK, PIK3R3, RARS1, RELB, RNF13, SCAP, SCMH1, SDHB, SH2B2, SPIDR, STX12, SUPT5H, TADA2A, TAOK3, TASOR2, TLCD4, TNIK, TTC13, XPO1, ZFHX3, ZNF124

Column: FEB4-8-544-s007.xlsx-工作表1-Unnamed_16
Caption: (b) false discovery rate (FDR) < 0.05, 56 differentially expressed circRNA were filtered (Table **S4**)  Table S4. Differentially expressed circRNAs in LUAD  Click here for additional data file
Genes (40): ACBD6, ARF3, ARHGAP12, ARHGEF12, CAMSAP1, CREBBP, DDX21, DDX6, DHTKD1, GOLGA1, GTF2F2, HCLS1, IARS1, IGF1R, KDM5A, MAN1A2, MANBA, MCU, MFN2, NNT, PACSIN2, PCNT, PDCD11, PDXK, PIK3R3, RARS1, RELB, RNF13, SCAP, SCMH1, STX12, SUPT5H, TADA2A, TAOK3, TASOR2, TNIK, TTC13, XPO1, ZFHX3, ZNF124
